Paper: PMC11978968
Source: Rummagene, which extracts columns of genes from supplementary tables. Genes are given as human symbols even where the study used another organism, and not in the table's order.

Column: 41598_2025_95229_MOESM2_ESM.docx-2-Unnamed_0; 41598_2025_95229_MOESM2_ESM.docx-3-Unnamed_0
Genes (77): DRAXIN, CD200, ULBP2, PVR, GDNF, CD300LF, DDR1, MANF, RSPO1, CADM3, CLEC10A, GZMA, PRTG, CDH6, SMPD1, CPM, SMOC2, NTRK3, PLXNB1, CLEC1B, CDH3, NRCAM, SCARA5, NAAA, MDGA1, NCAN, BMP4, CRTAM, MATN3, TNFRSF21, HAGH, EPHB6, MSTN, CPA2, TNR, NBL1, SIGLEC1, CD38, CNTN5, ACVRL1, LAIR2, SPOCK1, NRP2, WFIKKN1, NMNAT1, THY1, BCAN, TUBGCP5, JAM2, TMPRSS5, CD200R1, VWC2, EZR, TNFRSF12A, ADAM22, CTSC, SCARF2, LAYN, LXN, MAPT, RGMA, EDA2R, CTSS, MSR1, ADAM23, ROBO2, RGMB, NTRK2, IL5RA, EFNA4, LAT, KYNU, SCARB2, UNC5C, NGF, FLRT2, PLXNB3
